Paper: PMC11333586
Gene lists read by software from the paper's tables and supplementary files (Rummagene). Names were converted to human gene symbols, whatever the organism studied; row order is not kept.

Column: 41416_2024_2715_MOESM1_ESM.pdf-28-Unnamed_0
Genes (5): IDO1, LILRB1, LAIR1, LILRB2, LILRB4

Column: 41416_2024_2715_MOESM1_ESM.pdf-31-STING
Genes (5): TLR7, TLR5, TLR4, TLR3, STING1
